Paper: PMC13561225
Gene lists read by software from the paper's tables and supplementary files (Rummagene). Names were converted to human gene symbols, whatever the organism studied; row order is not kept.

Column: v1.xml-Table_1-Gene
Genes (5): ASXL1 DAXX RB1 SRSF2 TP53
